Paper: PMC6595338
Gene lists read by software from the paper's tables and supplementary files (Rummagene). Names were converted to human gene symbols, whatever the organism studied; row order is not kept.

Column: 8103142.f1.xlsx-tableS2-Table_S1_The_distribution_of_40_recurrently_mutated_genes_in_32_GC_patients
Caption: Additional file 1: Table S1: the distribution of 40 recurrently mutated genes in 32 GC patients  Click here for additional data file
Genes (40): ADAM21 ADAMTS7 ANKRD36 CACNA1C CDC27 CRB1 CSMD3 DGKZ DNAH9 FAT4 FLG HERC2 HRNR KRTAP9-2 LRP1B MUC12 MUC16 MUC4 MUC5B MUC7 NBPF10 NBPF8 NEB PABPC1 PCDHA3 PCDHB16 PCLO PI4KA PREX2 PRR21 RBMX SACS SLC25A5 SPTA1 SSC5D SYNE1 TENM4 TP53 TPRX1 TTN
